Paper: PMC13646498
Gene lists read by software from the paper's tables and supplementary files (Rummagene). Names were converted to human gene symbols, whatever the organism studied; row order is not kept.

Column: v1.xml-Table_1-Gene
Genes (7): GBP3, PTPN14, S1PR1, WASHC1, ABL1, ELAVL1, SPRYD7

Column: v1.xml-Table_1-RBP
Genes (6): EIF4B, ELAVL1, FUS, SRSF1, RBMX, MBNL1
